Gene lists read by software from the paper's tables and supplementary files (Rummagene). Names were converted to human gene symbols, whatever the organism studied; row order is not kept.

Genes (44): COL3A1, COL11A1, SPAST, KRT8, OTX2, CHCHD10, COL7A1, SCN8A, HNRNPA1, KCNH2, GPR143, NAGLU, PKD2, KMT2D, AMHR2, DES, MAPK7, UBQLN2, TNNT2, LMNB2, MPZ, LMX1B, SHH, SPRY2, GNRHR, HNRNPA2B1, LMNA, COL4A5, NYX, TARDBP, PABPN1, SYP, SCN5A, KRT74, PDE3A, TFG, COL1A1, FUS, COL1A2, EDA, NONO, COL2A1, SERPING1, GRM6
Column: mmc2.xlsx-pathogenic_sequences_prolineInc-Gene_Name
Caption: Supplemental Table S1

Paper: PMC9108986
